Paper: PMC11441332
Gene lists read by software from the paper's tables and supplementary files (Rummagene). Names were converted to human gene symbols, whatever the organism studied; row order is not kept.

Column: fmicb-15-1442235.nxml-Table_1-Product
Genes (9): ACAA1, ACOX1, CRAT, DECR2, ECI2, PEX13, PEX2, PRDX5, SLC25A17
